Paper: PMC13532941
Gene lists read by software from the paper's tables and supplementary files (Rummagene). Names were converted to human gene symbols, whatever the organism studied; row order is not kept.

Column: v1.xml-Table_3-Gene
Genes (6): CHEK2 TP53 BRCA2 ATM PALB2 BRCA1
